Paper: PMC11093184
Gene lists read by software from the paper's tables and supplementary files (Rummagene). Names were converted to human gene symbols, whatever the organism studied; row order is not kept.

Column: CAS-115-1656-s001.pdf-0-Unnamed_0
Genes (35): ABL1, ALK, ARAF, AXL, BRCA1, CBFB, CD79B, CDKN2B, CTCF, DIS3, ERBB2, ETV5, FANCG, FGF4, FOXL2, GNAS, IDH1, JAK2, KLHL6, MAP3K1, MET, MSH2, MTAP, NFE2L2, NT5C2, PBRM1, PIK3R1, PRKCI, RAD51B, RARA, RET, SF3B1, SOX9, TEK, ZNF703

Column: CAS-115-1656-s001.pdf-0-Unnamed_1
Genes (35): ACVR1B, ARFRP1, BAP1, BCL2, BRCA2, CBL, CDC73, CDKN2C, CTNNA1, DNMT3A, ERBB3, ETV6, FANCL, FGF6, FUBP1, GRM3, IDH2, JAK3, KMT2A, MAP3K13, MITF, MTOR, MYB, NFKBIA, NTRK1, PDCD1, PIM1, PRKN, RAD51C, RET, RICTOR, SGK1, SPEN, TENT5C, U2AF1

Column: CAS-115-1656-s001.pdf-0-Unnamed_2
Genes (35): AKT1, ARID1A, BARD1, BCR, BRD4, CCND1, CDH1, CEBPA, CTNNB1, DOT1L, ERBB4, EWSR1, FAS, FGFR1, GABRA6, GSK3B, IGF1R, JUN, KMT2D, MAPK1, MKNK1, MUTYH, MYC, NKX2-1, NTRK2, PDCD1LG2, PMS2, PTCH1, RAD51D, RNF43, ROS1, SMAD2, SPOP, TET2, VEGFA

Column: CAS-115-1656-s001.pdf-0-Unnamed_4
Genes (35): APC, AURKB, BCORL1, CARD11, CD70, CDKN1B, CSF1R, DDR1, EGFR, EPHB1, FANCA, FGF23, FLT1, GNA13, HSD3B1, IRS2, KEL, KIT, MAP2K2, MEN1, MSH6, NF1, NSD2, PARP3, PDGFRA, PIK3CA, PRDM1, RAD21, RBM10, SDHD, SOCS1, SYK, TERT, TSC1, XRCC2

Column: CAS-115-1656-s001.pdf-0-Unnamed_5
Genes (35): AR, AXIN1, BRAF, CASP8, CD79A, CDKN2A, CSF3R, DDR2, EPHB4, ETV4, FANCC, FGF3, FLT3, GNAQ, ID3, JAK1, KIT, KMT2A, MAP2K4, MERTK, MST1R, NF2, NSD3, PAX5, PIK3CB, PRKAR1A, RAD51, RAF1, REL, SETD2, SOX2, TBX3, TMPRSS2, TSC2, ZNF217

Column: CAS-115-1656-s001.pdf-1-Unnamed_0
Genes (16): ABL1, ACTN4, AKT1, AKT2, AKT3, ALK, APC, ARAF, ARID1A, ARID2, ATM, AXIN1, AXL, B2M, BAP1, BARD1

Column: CAS-115-1656-s001.pdf-1-Unnamed_1
Genes (12): SETBP1, SETD2, SMAD4, SMARCA4, SMARCB1, SMO, STAT3, STK11, TP53, TSC1, TSC2, VHL

Column: CAS-115-1656-s001.pdf-1-Fusions
Genes (13): AKT2, ALK, BRAF, ERBB4, FGFR2, FGFR3, NRG1, NTRK1, NTRK2, NTRK3, PDGFRA, RET, ROS1

Column: CAS-115-1656-s001.pdf-4-BRCA1
Genes (8): BRCA2, CD70, ERBB3, ERBB4, FGFR1, FGFR2, FGFR3, FGFR4
